Paper: PMC1914359
Gene lists read by software from the paper's tables and supplementary files (Rummagene). Names were converted to human gene symbols, whatever the organism studied; row order is not kept.

Column: 1471-2164-8-199-S2.xls-gene_list_core_ER_signature-Name; 1471-2164-8-199-S2.xls-cluster_Glinsky_PCA-NAME
Caption: sizable fraction of the tumors were significantly correlated (p<0.01) with the ER-status signature (Glinsky: 5**2**)  Additional File 2Supporting Data, Figure 3. Excel worksheets with the expression data that was presented as heat maps in Figure 3, along with a list of the associated genes  Click here for file
Genes (407): ABAT, ABCC4, ABCG1, ABTB2, ACSL4, ACTN1, ACTN4, ACTR3, ADGRL2, ADIRF, ADM, ADORA2B, ADSL, AFF3, AGR2, AKR1B1, ALAS1, ALDH1A3, ANO1, ANXA9, AP1M2, AR, AREG, ARL3, ARSD, ASTN2, ATP7B, AVEN, B4GALT5, BAIAP3, BCAS4, BICD2, BIN1, BIRC2, BIRC3, BLVRB, BTG3, C14orf132, C1GALT1, C1S, CA12, CACFD1, CACNA2D2, CACNG1, CACNG4, CADPS2, CALU, CAP1, CAPN2, CAPN9, CAV2, CBFA2T3, CBR3, CDC20, CDC25B, CDC42EP1, CEBPB, CELSR2, CHAF1A, CHIC2, CHMP2A, CHST11, CIRBP, CISH, CMPK1, COL4A1, COL4A2, COQ7, COX6A1, COX6C, CP, CPA4, CPE, CRABP2, CRIP2, CRY2, CSGALNACT1, CSTB, CTPS1, CTSC, CXCL11, CXCL2, CXCL8, CYP2B6, DCLRE1C, DCXR, DDIT4, DDR1, DECR2, DEPDC1, DEPP1, DFFA, DHRS4, DNALI1, DNMT1, DONSON, DPH2, DYNC2LI1, E4F1, EEF1A2, EGFR, EGLN1, EGR3, EHBP1, ELAPOR1, ELF4, ELOVL2, EMP2, ENO1, EPB41L2, EPHA2, EPN3, EPS8L1, ERBB3, ERBB4, ERLIN2, ESR1, EVL, EXT1, F7, FBP1, FBXO21, FKBP4, FLT3, FNDC3B, FOXA1, FRAT1, FXYD3, FYN, FZD7, GADD45G, GALNT6, GAR1, GATA3, GBP1, GCLM, GFOD1, GFRA1, GHR, GLIPR1, GLUD1, GNAI1, GOLGB1, GPD1L, GPR161, GREB1, GSE1, GSTP1, GTPBP8, H2BC21, HACD3, HADHB, HAGH, HDAC2, HDAC9, HGD, HIF1AN, HIVEP2, HLA-E, HMGCS2, HOOK1, HPN, HPSE, HSD17B7, HSPB1, HSPB8, ICA1, ICAM1, IFI16, IFNGR1, IFRD1, IFT140, IFT38, IGF2BP2, IGFBP2, IGFBP4, IL15, IL17RB, IL20RA, IL6, IL7R, IMPACT, INPP4B, IRAK1, IRF1, IRX5, ITGA5, JOSD1, JRKL, KAT8, KATNIP, KIAA0040, KIAA0232, KIF20A, KIF2C, KIFC1, KIFC3, KLF11, KMT5B, KRT19, KRT8, LAMP2, LARGE1, LCMT1, LCN2, LGMN, LIN7A, LRIG1, LUC7L, LYN, MAFF, MAFG, MALT1, MAP2K3, MAP3K5, MAP7D1, MAPT, MCAM, MED13L, MED17, MFHAS1, MGAT1, MICAL3, MINDY1, MPG, MREG, MRTFA, MRTFB, MSN, MT1X, MTARC2, MTMR2, MUC1, MYB, MYO1E, MYO5C, MYRIP, NAMPT, NASP, NAT1, NCAM2, NDC80, NECAP2, NECTIN2, NFIL3, NFIX, NHERF1, NME4, NOP56, NPDC1, NPY1R, NT5E, ODC1, OLFM1, OPTN, ORC1, OSBPL3, P3H2, PABPC4, PAK1IP1, PARD6A, PARP12, PCGF3, PCSK6, PDCD4, PDZK1, PDZK1IP1, PGM1, PGR, PHACTR2, PHLDA1, PIAS3, PIGQ, PLAC8, PLAUR, PLEKHM2, PLPP3, PLS3, PLSCR1, PNPLA4, POLI, POLR2F, POLR3K, POPDC1, PREP, PRNP, PSMB8, PSMB9, PTGER4, PTX3, PUM3, QKI, RAB17, RAB27A, RAD54L, RAI14, RALGPS1, RASGRP3, RELB, REN, RET, REXO2, RFTN1, RGL1, RGS20, RHBDF1, RHOB, RHOD, RHOH, RIPK4, RMND1, RND3, RRAGC, RRBP1, RSAD1, RSU1, RTL8C, SACS, SALL2, SCGB1D2, SCGB2A1, SCGB2A2, SCHIP1, SCUBE2, SDCBP, SDHAF3, SEC16A, SEMA3C, SERBP1, SERPINB8, SF3A3, SFRP1, SGK3, SH3GLB2, SHC2, SIAH2, SIDT1, SIRPA, SKAP1, SLC10A3, SLC19A2, SLC1A4, SLC25A37, SLC39A14, SLC39A6, SLC43A3, SLC7A7, SLC9A6, SMUG1, SNRNP35, SOAT1, SOD2, SORD, SPDEF, SRPK1, SSH3, ST6GALNAC2, ST7, STAC, STIL, SUN2, SYNM, TARS1, TBPL1, TCP11L1, TESMIN, TEX10, TFF1, TFF3, TGFBI, TJP3, TKT, TM4SF1, TMEM39B, TMEM45A, TNFAIP3, TNFAIP8, TNFRSF21, TNNI3, TOB1, TOM1L1, TOX3, TRAF5, TRIM2, TRIM22, TRIP10, TSPAN13, TSPAN31, TSPO, TTC39A, TTK, TXNRD1, UPP1, UQCRFS1, USP1, VAV3, VEGFA, VEZF1, VIM, WDR12, WDR3, XBP1, YBX1, ZNF263, ZNF446, ZNF91, ZPR1

Column: 1471-2164-8-199-S2.xls-cluster_Glinsky_PCA-ID
Genes (384): ABAT, ABCC4, ABCG1, ABTB2, ACSL4, ACTN1, ACTN4, ACTR3, ADGRL2, ADIRF, ADM, ADORA2B, ADSL, AFF3, AGR2, AKR1B1, ALAS1, ALDH1A3, ANO1, ANXA9, AP1M2, AR, AREG, ARL3, ARSD, ASTN2, ATP7B, AVEN, B4GALT5, BAIAP3, BCAS4, BICD2, BIN1, BIRC2, BIRC3, BLVRB, BTG3, C14orf132, C1GALT1, C1S, CA12, CACFD1, CACNA2D2, CACNG1, CACNG4, CADPS2, CALU, CAP1, CAPN2, CAPN9, CAV2, CBFA2T3, CBR3, CDC20, CDC25B, CDC42EP1, CEBPB, CELSR2, CHAF1A, CHIC2, CHMP2A, CHST11, CIRBP, CISH, CMPK1, COL4A1, COL4A2, COQ7, COX6A1, COX6C, CP, CPA4, CPE, CRABP2, CRIP2, CRY2, CSGALNACT1, CSTB, CTPS1, CTSC, CXCL11, CXCL2, CXCL8, CYP2B6, DCLRE1C, DCXR, DDIT4, DDR1, DECR2, DEPDC1, DEPP1, DFFA, DHRS4, DNALI1, DNMT1, DONSON, DPH2, DYNC2LI1, E4F1, EEF1A2, EGFR, EGLN1, EGR3, ELAPOR1, ELF4, ELOVL2, EMP2, ENO1, EPB41L2, EPHA2, EPN3, EPS8L1, ERBB3, ERBB4, ERLIN2, ESR1, EVL, EXT1, F7, FBP1, FBXO21, FKBP4, FLT3, FNDC3B, FOXA1, FRAT1, FXYD3, FYN, FZD7, GADD45G, GALNT6, GAR1, GATA3, GBP1, GCLM, GFOD1, GFRA1, GHR, GLIPR1, GLUD1, GNAI1, GOLGB1, GPR161, GREB1, GSE1, GSTP1, GTPBP8, H2BC21, HACD3, HADHB, HAGH, HDAC2, HDAC9, HGD, HIF1AN, HIVEP2, HLA-E, HMGCS2, HOOK1, HPN, HPSE, HSD17B7, HSPB1, HSPB8, ICA1, ICAM1, IFI16, IFNGR1, IFRD1, IGF2BP2, IGFBP2, IGFBP4, IL15, IL17RB, IL20RA, IL6, IL7R, IMPACT, INPP4B, IRAK1, IRF1, IRX5, ITGA5, JRKL, KAT8, KATNIP, KIAA0040, KIAA0232, KIF20A, KIF2C, KIFC1, KIFC3, KLF11, KMT5B, KRT19, KRT8, LAMP2, LARGE1, LCMT1, LCN2, LGMN, LIN7A, LRIG1, LUC7L, LYN, MAFF, MAFG, MALT1, MAP2K3, MAP3K5, MAPT, MCAM, MED13L, MED17, MFHAS1, MGAT1, MPG, MRTFA, MRTFB, MSN, MT1X, MTMR2, MUC1, MYB, MYO1E, MYO5C, MYRIP, NAMPT, NASP, NAT1, NCAM2, NDC80, NECTIN2, NFIL3, NFIX, NHERF1, NME4, NOP56, NPDC1, NPY1R, NT5E, ODC1, OLFM1, OPTN, ORC1, OSBPL3, P3H2, PABPC4, PAK1IP1, PARD6A, PARP12, PCSK6, PDCD4, PDZK1, PDZK1IP1, PGM1, PGR, PHACTR2, PHLDA1, PIAS3, PIGQ, PLAC8, PLAUR, PLEKHM2, PLPP3, PLS3, PLSCR1, PNPLA4, POLI, POLR2F, POLR3K, POPDC1, PREP, PRNP, PSMB8, PSMB9, PTGER4, PTX3, PUM3, QKI, RAB17, RAB27A, RAD54L, RAI14, RALGPS1, RASGRP3, RELB, RET, RFTN1, RGL1, RGS20, RHBDF1, RHOB, RHOD, RHOH, RIPK4, RMND1, RND3, RRAGC, RRBP1, RSU1, RTL8C, SACS, SALL2, SCGB1D2, SCGB2A1, SCGB2A2, SCHIP1, SCUBE2, SDCBP, SDHAF3, SEC16A, SEMA3C, SERBP1, SERPINB8, SF3A3, SFRP1, SGK3, SH3GLB2, SHC2, SIAH2, SIRPA, SKAP1, SLC10A3, SLC19A2, SLC1A4, SLC25A37, SLC39A14, SLC39A6, SLC43A3, SLC7A7, SLC9A6, SMUG1, SNRNP35, SOAT1, SOD2, SORD, SPDEF, SRPK1, ST6GALNAC2, ST7, STAC, SUN2, SYNM, TARS1, TBPL1, TESMIN, TEX10, TFF1, TFF3, TGFBI, TJP3, TKT, TM4SF1, TNFAIP3, TNFAIP8, TNFRSF21, TNNI3, TOB1, TOM1L1, TOX3, TRAF5, TRIM2, TRIM22, TRIP10, TSPAN13, TSPO, TTC39A, TTK, TXNRD1, UPP1, UQCRFS1, USP1, VAV3, VEGFA, VEZF1, VIM, WDR12, WDR3, XBP1, YBX1, ZNF263, ZNF91, ZPR1

Column: 1471-2164-8-199-S2.xls-cluster_Lapointe_PCA-NAME
Genes (355): ABAT, ABCC4, ABCG1, ABTB2, ACSL4, ACTN1, ACTN4, ACTR3, ADGRL2, ADIRF, ADM, ADORA2B, ADSL, AFF3, AGR2, AKR1B1, ALAS1, ALDH1A3, ANO1, AP1M2, AR, AREG, ARL3, ARSD, ASTN2, ATP7B, AVEN, B4GALT5, BAIAP3, BICD2, BIN1, BIRC2, BIRC3, BLVRB, BTG3, C14orf132, C1GALT1, C1S, CA12, CACNA2D2, CACNG4, CADPS2, CALU, CAP1, CAPN2, CAPN9, CAV2, CBR3, CDC20, CDC25B, CDC42EP1, CEBPB, CELSR2, CHAF1A, CHIC2, CHMP2A, CHST11, CIRBP, CISH, CMPK1, COL4A1, COL4A2, COQ7, COX6A1, COX6C, CP, CPA4, CPE, CRABP2, CRIP2, CSGALNACT1, CTPS1, CTSC, CXCL2, CXCL8, CYP2B6, DCLRE1C, DDIT4, DDR1, DECR2, DEPDC1, DEPP1, DFFA, DHRS4, DNALI1, DNMT1, DONSON, DYNC2LI1, E4F1, EGFR, EGLN1, EHBP1, ELAPOR1, ELF4, ELOVL2, EMP2, ENO1, EPB41L2, EPHA2, EPS8L1, ERBB3, ERBB4, ERLIN2, ESR1, EVL, EXT1, F7, FBP1, FBXO21, FKBP4, FLT3, FNDC3B, FOXA1, FRAT1, FXYD3, FYN, FZD7, GADD45G, GAR1, GATA3, GBP1, GCLM, GFRA1, GHR, GLIPR1, GLUD1, GNAI1, GOLGB1, GPR161, GREB1, GSE1, GSTP1, GTPBP8, H2BC21, HACD3, HAGH, HDAC2, HDAC9, HGD, HIF1AN, HIVEP2, HLA-E, HMGCS2, HOOK1, HPN, HPSE, HSD17B7, HSPB1, HSPB8, ICA1, ICAM1, IFI16, IFNGR1, IFRD1, IGF2BP2, IGFBP4, IL15, IL17RB, IL6, IL7R, IMPACT, INPP4B, IRAK1, IRF1, IRX5, ITGA5, JRKL, KAT8, KATNIP, KIAA0040, KIAA0232, KIF2C, KIFC1, KIFC3, KLF11, KMT5B, KRT19, KRT8, LAMP2, LARGE1, LCMT1, LCN2, LGMN, LIN7A, LRIG1, LUC7L, LYN, MAFF, MAFG, MALT1, MAP2K3, MAP3K5, MAPT, MCAM, MED13L, MED17, MFHAS1, MGAT1, MRTFA, MRTFB, MSN, MT1X, MTMR2, MUC1, MYB, MYO1E, MYO5C, MYRIP, NAMPT, NASP, NAT1, NCAM2, NDC80, NECTIN2, NFIL3, NFIX, NHERF1, NME4, NOP56, NPDC1, NT5E, ODC1, OLFM1, OPTN, ORC1, OSBPL3, P3H2, PABPC4, PAK1IP1, PARD6A, PARP12, PCSK6, PDCD4, PDZK1IP1, PGM1, PGR, PHACTR2, PHLDA1, PIAS3, PIGQ, PLAC8, PLAUR, PLEKHM2, PLPP3, PLS3, PLSCR1, PNPLA4, POLI, POLR2F, POLR3K, POPDC1, PREP, PRNP, PSMB8, PSMB9, PTGER4, PTX3, PUM3, QKI, RAB17, RAB27A, RAB8B, RAD54L, RAI14, RALGPS1, RASGRP3, RELB, RET, RFTN1, RGL1, RGS20, RHBDF1, RHOB, RHOD, RHOH, RIPK4, RND3, RRBP1, RSU1, RTL8C, SACS, SALL2, SCGB2A1, SCGB2A2, SCHIP1, SCUBE2, SDCBP, SDHAF3, SEC16A, SEMA3C, SERBP1, SERPINB8, SFRP1, SGK3, SH3GLB2, SHC2, SIAH2, SIRPA, SKAP1, SLC19A2, SLC1A4, SLC25A37, SLC39A14, SLC39A6, SLC43A3, SLC7A7, SLC9A6, SMUG1, SNRNP35, SOAT1, SOD2, SPDEF, SRPK1, ST6GALNAC2, STAC, SUN2, SYNM, TARS1, TBPL1, TESMIN, TEX10, TFF1, TFF3, TGFBI, TJP3, TKT, TM4SF1, TNFAIP3, TNFAIP8, TNFRSF21, TNNI3, TOB1, TOM1L1, TOX3, TRAF5, TRIM2, TRIM22, TRIP10, TSPAN13, TSPO, TTC39A, TTK, TXNRD1, UPP1, UQCRFS1, USP1, VAV3, VEGFA, VEZF1, VIM, WDR3, XBP1, ZNF263, ZNF91, ZPR1

Column: 1471-2164-8-199.nxml--Name
Caption: The 95**2**  Genes with diminished mRNA levels in common signature of hormone independence (Figure 2)XBP1ZNF91HIST2H2BETOB1COQ7POLIKIAA0182KIAA0556SLC39A6TM4SF13TJP3HOOK1HSD17B7MYO5CNPDC1
Genes (15): AR, ARSD, CIRBP, CISH, CPE, DDR1, ERBB3, FOXA1, FXYD3, GLUD1, GOLGB1, ICA1, PGR, RHOB, SLC1A4

Column: 1471-2164-8-199.nxml--Name_1
Caption: The 95**2**  Genes with diminished mRNA levels in common signature of hormone independence (Figure 2)XBP1ZNF91HIST2H2BETOB1COQ7POLIKIAA0182KIAA0556SLC39A6TM4SF13TJP3HOOK1HSD17B7MYO5CNPDC1
Genes (15): COQ7, GSE1, H2BC21, HOOK1, HSD17B7, KATNIP, MYO5C, NPDC1, POLI, SLC39A6, TJP3, TOB1, TSPAN13, XBP1, ZNF91

Column: 1471-2164-8-199-S3.xls-gene_list_common_hormone_sig-Name; 1471-2164-8-199-S3.xls-cluster_oncogene_activated_MCF7-NAME
Caption: MEK, Raf, or EGFR (Figure 4A, associated gene expression values provided in Additional File **3**)  Additional File 3Supporting Data, Figure 4. Excel worksheets with the expression data that was presented as heat maps in Figure 4, along with a list of the associated genes  Click here for file
Genes (80): ACSL4, ACTN1, ADORA2B, AR, ARSD, C1GALT1, CAPN2, CAV2, CDC25B, CIRBP, CISH, COL4A2, COQ7, CPE, CTSC, CXCL2, DDR1, DNMT1, DONSON, ELF4, ENO1, EPB41L2, EPHA2, ERBB3, EXT1, FOXA1, FXYD3, GBP1, GLUD1, GOLGB1, GSE1, GTPBP8, H2BC21, HOOK1, HSD17B7, ICA1, ICAM1, IGF2BP2, IL15, IL6, IL7R, KATNIP, KIFC3, LCN2, MSN, MTMR2, MYO5C, NDC80, NPDC1, NT5E, OSBPL3, PAK1IP1, PGR, PLAUR, PLSCR1, POLI, PRNP, RAI14, RHOB, RND3, SCHIP1, SERPINB8, SF3A3, SIRPA, SLC1A4, SLC39A6, SLC7A7, SLC9A6, SRPK1, TJP3, TOB1, TRIP10, TSPAN13, TTK, TXNRD1, UPP1, USP1, XBP1, ZNF91, ZPR1
